Source: Rummagene, which extracts columns of genes from supplementary tables. Genes are given as human symbols even where the study used another organism, and not in the table's order.

Genes (6): FGGY, NCOR1, NOTCH2, PNLIPRP1, DPP6, COL6A3
Column: biology-14-00040.nxml-Table_1-Gene

Paper: PMC11759764
